Gene lists read by software from the paper's tables and supplementary files (Rummagene). Names were converted to human gene symbols, whatever the organism studied; row order is not kept.

Genes (2423): BCL11B, LINGO1, OR4X2, ANKDD1B, DMTF1, TCN2, RSPO4, ACYP2, MOGAT3, TCF4, SERINC3, IDE, MYO6, SAMD12, BANK1, TBC1D5, ZC3H11D, AKR1B15, ACAN, TMEM117, GRIP1, MINK1, KLF9, SLC12A1, NTM, TYW3, PLCB1, OR3A3, GRXCR2, TSHZ1, DNAJC13, CCDC102B, SPIRE1, ZHX3, AP1G1, STAT1, GRAMD2B, TMEM87A, MUC5B, ADAMTS19, TBC1D22A, INO80D, ATOH7, VPS13A, TSHZ2, BNC2, RSPO3, NRN1, MYL10, RAB7A, TUSC3, LGMN, HCN4, KCNQ2, CELSR2, TMEM120B, CLDN10, RMDN2, RIMBP2, GDA, INHBA, SH2D4B, ELP6, SLF1, PKDREJ, CASP2, OR13F1, ZCCHC4, SHISA9, IGDCC3, PUM2, NRDE2, THADA, SOX11, CTTNBP2, AUTS2, POC5, WDR91, REV3L, KRT71, GRM1, AP2B1, FGF14, RNF169, RERGL, DNAI1, VRK1, FBXO46, OR2M3, CTBS, ADAMTS2, TNR, DCTN1, KLHL6, ASIP, SEMA7A, OR4S1, NOS1, FLNB, DET1, CIBAR2, HYCC1, POMT1, ZNF730, OR2L8, STAP1, RXFP2, CPNE4, PCDH7, FCRL5, PMM2, DNAH11, MROH7, TEX36, SPATA6, WLS, RERG, AIFM2, KLF12, FAT3, TMEM161B, NBR1, ZNF567, PSMD2, MTF2, DYM, AKAP11, KIAA0513, MCF2L2, ABCB5, MYRFL, TMOD1, SLC11A2, GPR157, PTPN9, DOK2, SCUBE1, MYO16, ROBO2, CASD1, C5orf47, SLC16A10, UGGT2, CAMK4, SMARCA4, SLC35D2, ACHE, HAPLN2, CACHD1, LRRC4C, RGL1, CLMN, PGA5, SORBS3, ACSL3, CTNNA2, NUP205, DPF3, SNX19, IL36R, PCF11, TRPS1, ZNF570, CCNJL, HTATIP2, CD86, SPRR2B, GPAT4, ZNF541, SNX20, C8orf89, TFRC, SH3RF3, CPPED1, CNTLN, ALDH2, SHISA6, PLAUR, TMCO1, NUDT5, TMPRSS11D, IL16, PSG8, FOLR1, MSR1, SLC10A2, ACBD6, DHX33, EIF5B, GCKR, DNAJB1, ZNF19, ADRA1A, MAL2, TRPV6, RIC3, P4HTM, UNC5C, POU6F2, ELMO1, GPBAR1, ZNF335, DNAJC1, SPTA1, RPTOR, AGO3, LCE1E, PDCD6IP, WBP11, SPSB4, CDKAL1, CREB3L1, FBXO10, TRAK1, PTPN2, EPG5, PLCG1, ZNF423, DMRT1, DEUP1, RXFP1, TRIM29, UBAP2, MYO9A, PCMTD2, COL12A1, PRKN, SRSF6, NEO1, PLXNA4, RNF130, NALCN, ENPP4, PLA2G4F, DENND4A, TRIM31, RHPN1, LRRC20, NCAM1, ARMC9, TTC21B, LYAR, AMPD3, CADPS2, NSG2, CEACAM20, AIDA, RRAD, CPZ, SUSD6, SNAP23, RBM27, SYTL3, ANKS1B, ATP9B, NKAIN3, DPP10, GIGYF1, LMBRD1, CTNNA1, FAM149A, NPHP1, SUGCT, PPIG, RNF8, KCNH8, CAPN11, NRG3, BPGM, RPEL1, CERS6, FAM107A, C1orf146, FGF12, FBN1, AMZ1, RPL18, RNF44, NUDT12, DNAI7, ZNF169, UNKL, CASQ2, KCNK10, ARHGAP21, PLCZ1, CX3CL1, RPL22, HMGA2, GRAMD1A, ZNF761, GLIS1, SLC35F2, WNT4, WDR70, LNPK, FKBP9, TP53, SLC25A21, PCCA, ADAMTS12, TCF7L2, ALX4, CHCHD6, TTLL7, ACAD10, GALNTL6, NR3C1, FYN, MDN1, VPS13B, EDN2, MRGPRX2, SESN3, DIPK2A, MBD5, FAM24B, PARK7, COL22A1, WDR47, VPS39, TECRL, APBA2, OR2W3, IL26, DISC1, MINDY2, AKNAD1, SORBS2, CTIF, TK2, TMPRSS11B, PTK2B, FHDC1, PIAS1, UBE3C, SERPINA5, E2F3, TGFBR2, SLC13A4, HS3ST4, CERKL, CELF2, ZNF844, PHTF2, CYBA, ISG20, ZNF566, CRYGS, ASIC2, MYOM1, FNDC7, PIP, HTT, MOB2, KCNIP4, C12orf75, SLC39A8, ADGRG5, ATP10B, RSPH4A, RNF180, KLHL1, OAS1, LRRTM4, GMCL1, LAMC2, NSD3, B3GLCT, WSCD2, IGF1R, OSBPL3, HAT1, WHRN, RASGRP1, MYRIP, CFAP69, YLPM1, EPHA6, PLXNC1, RASEF, GAPVD1, STXBP5, BICDL1, TBC1D4, GRK4, TRIM2, LMTK1, SOX5, PBRM1, SP2, SLC20A2, MISO1, COL25A1, LEFTY1, SLC8A3, MTHFSD, MAGI2, MLN, SMAD3, CA8, ARSA, CCBE1, PHACTR3, TACR1, CCNE1, CXCR1, GLB1, ZSWIM7, MIPOL1, ABL2, DST, NAV3, FOXI3, SRSF11, PPP3CA, RUSC2, NEIL3, PHLDB2, EIF4G3, CACNA1S, NLRP8, PEBP4, MAGI1, ZNF205, MAP3K4, TPRA1, PDE4B, COL4A1, TRIM8, OR5V1, BNIP1, IQCE, IGF2BP2, PRKD1, WBP1L, CRISP3, ADGRB2, PALD1, MSH2, CDC6, RASSF3, DCHS1, SLC24A3, GABBR2, MAP6, LMNTD1, SLC7A1, CLPX, CLCC1, SGCE, HTR3D, RGMA, SLC9A8, TMEM106B, HECW1, OTUD7A, OSBP2, GPSM2, GZMA, PTPRT, ARMH3, TMEM273, ABRAXAS2, GNA14, C1GALT1, DSCAM, SORBS1, PATJ, DNMT3A, PHF10, NTRK2, VEGFC, EPO, CIAO2B, SMARCC1, MYH14, RIN2, HERC4, NCMAP, DAPK1, ANXA11, ZNF320, PAPPA, SIN3A, USH1C, SCAF8, GOLM2, ADAMTS17, HYAL1, TFAP4, SLC35B1, TRIM9, DAPL1, ATG7, PRR27, CELF4, SYN2, HS1BP3, COP1, OTOGL, IMMP2L, PITX2, TENT5A, APC, ANGPT1, PDGFD, GABRG1, XYLB, IGSF10, LRRC8B, GLI3, PCBP2, SORCS2, AAK1, HTR2A, ISY1-RAB43, C6orf89, HECW2, CNTFR, CACNA2D3, COL1A2, RTP2, PTK2, BIN3, SAMHD1, SLIT2, UGT2A3, PMEPA1, CYP2C19, SGCD, POLQ, BEAN1, PHF14, URB2, TAFA4, WWC2, TUBG2, YTHDC2, TNK2, SAXO1, CISD2, AK8, OR1A1, PSMA6, FOXN2, VLDLR, TNS1, ZNF326, VCAN, RBFOX1, LARP1, GPA33, CCL23, ADGRG1, KCNS3, COLQ, PIK3C3, AMPH, SMC5, SLC2A9, RBFOX2, PPM1L, ARHGAP24, TMEM132C, PDSS2, LRAT, SLC46A2, CLEC19A, TAF2, LCE3B, IRGM, SGCZ, LIFR, CCDC192, BICRA, HPS3, ELMO2, FBLL1, MX1, C11orf71, ANK1, SIPA1L2, EFHC1, ZNF117, RNF214, LCE5A, ARIH2, GMDS, SPOCD1, COL27A1, CYB561D1, STXBP3, RIMS1, COX7A2L, FAM120A, ZPBP, NLGN1, CTRC, PP2D1, USO1, PI4KB, RALA, ZNF521, TEK, KIFAP3, KRTAP5-3, PLCH1, MAP2K5, EMB, ADAT2, PGBD2, KANSL1, LIMCH1, PLPPR5, PPP4R3A, WDR19, FGGY, SDK1, LIG1, C20orf96, LHX9, SLC27A6, MRPL48, ADAMDEC1, RASA3, ANKRD24, FUNDC2, IKBKB, PCDH20, PRDM5, PPFIA4, COL18A1, LMO7, RAPGEF5, PLK3, TRAPPC11, PPP2R5A, ADGRL3, FBLN2, MOB3B, ZCCHC8, CAPN9, CTDNEP1, TIPIN, LARGE1, LPL, SLC22A8, ALK, CHERP, GALNT3, NDC1, FAM151B, SASH1, ABLIM2, AGAP3, ADAMTSL3, HEATR5B, GARNL3, ZNF420, GEM, NFKB1, PPP2R2B, DRC11L, TAF5L, CCDC39, ANKRD42, CYTIP, DYNC1LI1, SLFN5, PPFIA2, TYMP, ROR1, ZBTB21, RHBDL3, CATSPERE, SLC6A3, MAJIN, SLC39A14, CEP350, SLC1A2, LCE4A, MAML3, SUFU, DNAJB14, GPAM, LMNA, KCNMA1, EMSY, STMND1, CAPN8, DLGAP1, SMOC2, LAMA2, UQCRFS1, UCK2, BAIAP3, NR4A3, ELN, FRMD4B, GAK, GFY, ERBB4, TMEM135, MCAT, ZNF346, TRA2B, ABO, NEDD4, HCRTR2, RFX2, RP1, ZNF366, EFNB3, ADAM23, UBE2G1, DOCK3, SIK3, TMEM268, FLRT2, CR1L, PKP4, DSCAML1, STRADB, CGNL1, RAB3IP, RNF19A, OIT3, TAFA1, TMEM212, PMFBP1, TNFAIP3, CABLES1, SLC24A4, RAPH1, NIPSNAP2, ZNF106, FBXL19, NSUN6, TMEM102, SSPN, VPS37D, BBS9, PLEC, ROR2, RFC2, LDHC, CNTN4, PALB2, TENM2, TTYH3, RCAN2, VGLL3, LAMP3, MSH6, CDH4, ADK, RFLNA, PTPN14, CEP128, COL16A1, RELCH, SNRPN, CHD9, TTPA, PTPRO, CEP162, SLC35F1, MALL, BAZ1B, GRIK4, ARRB1, FBXL13, BNIP3, KAT6B, UNC80, ITPR2, STPG1, SUMO2, SAXO4, SLC27A1, ALPL, NALF1, NEDD8-MDP1, FBXO11, CDC73, IL10RA, MSRA, CRYL1, FHL2, NHLRC2, MYO1E, SLC24A2, CCDC34, ANKRD26, CHRM3, TAS2R16, FADS2, CRISP1, UBALD1, SETMAR, ATXN2, XPO6, CNOT3, DAW1, BTBD9, DYNC1H1, THRB, SFXN5, CXCL8, CRPPA, LYZL1, EIF5, NDUFS4, UBE2E1, ZNF136, GABRA2, STOX1, RNF121, LCE1F, LRRIQ3, SDHAF2, TMPRSS7, MAP4, CPNE3, ARSB, FOXI1, NFU1, HRH1, KIAA1958, BTAF1, TTC31, OXSM, CPNE5, METTL21C, SYT7, TOM1, NAV1, CPVL, SSTR3, MMRN1, MXI1, SMCHD1, LRP4, MAP3K10, FILIP1L, ABAT, EYA3, SPATA13, RALYL, FAM171A1, FCRL2, DENND5A, APOB, SCN5A, NDFIP1, SIGLECL1, WFIKKN2, TSLIG3A, NRXN1, BRINP3, PIK3C2G, TIMM21, SUMF1, PDGFC, PRKCZ, EPHB1, RBFOX3, TNFSF18, SI, ST3GAL3, RDX, PON2, IBSP, TERF2, AXIN1, FHIP2A, CSTF3, KCNE4, DIO2, GALC, AOC1, ADAM10, C6orf163, NUDCD3, SLIT1, RPL6, PI4K2A, CFAP54, PHLPP1, CKAP5, PDGFRL, JPH2, VIT, LGALS2, CACNA1B, TLR5, RYK, EPHB6, CFAP52, GNA12, ADCY10, SYNE3, RHOT1, SETBP1, EIF2D, PDZRN3, ATRNL1, KCNK5, CCDC125, WWTR1, MNT, NXPH1, KCNMB2, DOCK2, PTPRS, GPR12, HTR1B, CAPN3, SH3GL1, PSMG2, HSPG2, GRID1, GSE1, ANKRD44, APLF, TMEM170B, ACOT11, CMTM8, PRL, SYT8, NEUROD2, PTCD2, HOXD10, RELT, NDUFS1, SYT9, NAV2, RPS10-NUDT3, LSAMP, BRSK2, NAE1, SH3BGRL2, DLC1, SLC1A7, CES5A, CREB5, TCF12, CERT1, VCAM1, NKX3-2, NAA25, ERLIN2, DEFB112, UGT2B28, SLC25A48, CEP126, TRAF2, ADAM22, PTPRK, PRG3, MAPKAP1, STK33, PPP1R16B, PAPPA2, SERPINE2, TMEM107, WDPCP, TRPC6, DLGAP4, WIPF3, SVIL, RHOJ, MACC1, SMCO4, SCUBE3, UBE2N, SYCE2, ZNF853, LRRC23, TXNDC8, GANC, ECE1, CCDC178, TSPAN15, GFRAL, M1AP, MFAP3, RBM7, BCAT1, KAT6A, CLU, PRKAR1B, PLK2, PDE4D, ANLN, PALM2AKAP2, PCNX2, NEUROG1, KLHL36, CHN2, EPHB2, CLCA1, GNG5, GLS, ICA1L, PRRC1, DNM3, ZC3HC1, WBP1, LNPEP, PRR5L, UBFD1, WTAP, NF2, C7, DAZAP2, SRPK2, CDK17, PACRG, MANBA, ABCG1, VPS37B, MMUT, KIF9, APBA1, TIAM1, NOL4, RETREG1, PPP1R1C, UBE2D3, CWF19L2, KRTAP20-3, UBR3, SOSTDC1, HHLA1, OTOG, PDE3B, ZNF710, DUOX2, KSR1, CYP2C9, ZFHX3, LLGL2, ABCC5, FBXO15, ZNF83, SLC2A14, KCNAB1, ZNF527, ODAD2, ST8SIA6, ATG5, NPS, F13A1, SCMH1, SUDS3, DAB2IP, LIG4, GALM, POT1, VPS54, ATP6V1E1, BOD1, HEYL, REC114, ARHGAP44, G0S2, FER, ABI1, LIX1, FCHSD2, WDR27, IWS1, NAXD, BACH1, RGS12, GRIK2, RAP1GAP2, TP63, CEP78, CHCHD3, KIT, NME1, CALD1, VSTM2B, TMEM65, PEG10, CTBP2, ADPRS, CNOT4, NRP2, SUGP1, TLR3, PLPPR4, CPEB3, ACOX1, NUPR2, MAT2B, NIT2, ZNF713, ZNF875, COLEC10, ELP4, ZNF607, SYNE2, MMS22L, CADPS, WDR1, WFS1, ST3GAL1, SNX24, SOX14, RYR2, ALKBH8, ARMS2, RCN1, OTOL1, SNX29, RPS6KA2, CYP2C18, INPPL1, DNAH10, NFIB, FNBP4, CDC14B, PLCB4, SMYD3, EBNA1BP2, C1orf122, KMT2E, PCIF1, SNRPB2, TNFSF9, TRIM66, MFSD12, RIT2, PES1, BCAR1, OSBPL6, APOC1, CRTC3, INSIG1, DKK2, C1orf87, ITGA6, DHCR7, DEFB116, ERMP1, AMBRA1, COL8A1, RBM33, AVEN, MPRIP, SOS1, FSTL5, CALN1, CCL15, KCNK17, MITF, SPRY1, ERC2, RNLS, ALDH1A2, LOXHD1, GGACT, BTBD3, GATA4, DEXI, MAN2C1, ANKRD55, GRID2IP, IKZF5, CALCR, ZNF568, IGSF21, STX1A, MAEL, SPINK2, SLC1A1, TRIM42, ARID3B, C1orf198, PGAP2, ABCA2, EPDR1, SPATA3, ZNF532, LIPA, PROX2, PCNX1, IL1RAP, MLF2, IRF5, PRXL2C, PAIP2B, HMGN3, AFAP1, ABRAXAS1, PRSS55, BCL7B, ATXN7L1, SORL1, STIM1, TEX29, NWD1, RAB37, DEFB108B, IQCJ, HSF2, IL15, APOL2, TLE3, KIRREL3, DCHS2, ZBTB5, SLC35G4, CLDN17, PSMB4, FAP, DIXDC1, MAP3K9, CD36, TJP2, ADCY2, JARID2, RASSF10, CHD7, RNF4, ARHGAP15, TTC23, ARHGEF7, NCK2, TSPAN14, PRKACG, SGPP2, FRAS1, DNAH5, ABLIM1, GLRB, PTEN, EDN3, CACNA2D2, KRTAP5-2, SLC9A9, DGKH, SP140, CNOT7, UBAC1, PGK2, PICK1, IGSF11, MED13L, RAB33B, KCND2, HOXD12, FOXO3, PPP3CC, LMTK2, LIMK1, SELENBP1, ZNF850, RASSF9, ENOX1, SSX2IP, PSMF1, EXOC4, FHIP1A, DCLK1, KCNJ4, MTUS2, TNXB, ESRRG, ZNF556, FAM167A, TBC1D12, THSD7A, C10orf88, TMED7-TICAM2, PRDM9, CA5A, BRINP1, DEPDC5, CHEK1, ABCC8, UST, CFAP61, GRXCR1, GPR158, BTD, UBE2E2, ITGBL1, CDKN2AIP, GPATCH2, ZC3H3, KALRN, SIPA1L3, WNT5B, ABCA5, LMAN2, KRAS, CAPZA2, TAOK3, PTPRF, SYT16, DCDC1, ATXN7, ENPP5, PCDH9, SH3PXD2A, GOT1, ADRB1, HCN1, HNF4A, BUD23, EXT1, MAST1, PTH1R, TLE5, PKN1, KCNC2, LRRC31, GSDME, API5, C1S, CAMTA1, JPH1, RHO, KCNG4, DNAH3, SLC6A11, FAM163A, COL28A1, VNN2, NINJ2, F11, SNRNP48, OCLN, CDH5, PLPP3, CADM1, RGS9, MIA3, WDR4, NCALD, MYO5B, MGAT5, CHRNA7, F5, PROCR, PSMA4, GSPT1, CACNA1H, ADGB, SPATA6L, ZNF573, EPB42, ZNF69, UCHL5, ESRRB, ETFBKMT, ERAP2, ZNF585A, KCNH1, ZNF383, POLK, CHRNE, POC1A, CCDC91, MNAT1, GRIA1, BARX1, ENTREP2, TRPC3, MLANA, OMD, SLC5A4, KASH5, CFAP299, CDH8, KCNN3, RAB30, DRAM1, ADIPOR2, STEAP4, ADGRA3, DOCK4, CSMD2, FSTL1, PIWIL1, ALCAM, SPIN1, ARHGAP40, GPC6, MOBP, GUCY1A2, LPP, CD247, SYT4, PARD3B, TRPA1, ZNF20, IQUB, SUSD3, RBPJ, LAPTM5, SIAH3, SH2B3, PIP5K1A, MYSM1, CCDC66, MICAL2, PPFIA1, DLG2, CAMK2D, VWA8, ST8SIA3, PTPN11, WDR41, DIS3L2, RBM20, EEFSEC, TTLL11, ATP6V1E2, MAMDC2, PTPN4, GABRB1, GALNT7, STXBP6, FYB1, PCDH18, TPP2, CNBD1, TCF21, SNTG2, CYB5B, GNG12, NXPE2, COL14A1, MTMR10, SPAG16, CFAP221, DTWD2, STAU2, CILP, KIF26A, FHIT, C9orf57, ACACA, CNPY1, USP34, ETAA1, NDST3, USP13, RBM24, ARG1, CTBP1, USP6NL, TOMM7, SLCO1B1, ELAPOR2, TNN, COPRS, EYS, PRRC2B, DIP2C, CACNA2D1, RBM6, ADAM18, GNRHR, CFAP70, LILRB4, PTPRQ, BANP, TMEM18, RNF17, SLC8A2, PAM, FOLR3, TCERG1L, TTC6, SPNS3, FOSL2, CAPZA3, SLC7A13, ZNF345, GLIS3, CAPZB, SLC35F4, PALLD, CTNND2, MTMR6, NIBAN2, GPR107, MLLT1, CSGALNACT1, SGPL1, PKD1L1, ANK3, CRISP2, USP25, RCC2, VMAC, PRKDC, SMLR1, SNX25, TAF4B, SIL1, KCTD8, MLNR, LFNG, ATG2B, ACOXL, PTPRZ1, NAALADL2, COLEC11, RB1, HAND2, CAB39L, CLUH, FIGN, EEIG2, LARS1, STAMBPL1, ARL3, TMEM178A, CYP19A1, FASTKD2, ZNF143, UQCRC2, NELL1, ARK2C, TAPT1, RIMS2, ZDHHC7, PABPC4, USE1, ANKFN1, SLC5A5, ONECUT2, LCE3A, ZDHHC4, PHACTR1, SLC4A4, OR2T6, UBE2F, TACR3, CDKL4, ABCA12, LRRC3B, FOXO6, CNTN3, OR2L5, KCNH7, PIWIL2, STON2, SORCS3, MND1, FCF1, THSD7B, TRAPPC9, CRKL, NRG1, PUS10, PADI4, GRAP, FAM117B, ARFIP1, HAPLN1, SLC6A2, SHOC1, BACH2, RBM46, JAK2, ZYG11B, DYSF, NUF2, AP2A1, PLCE1, TOX3, CARMIL1, HDAC9, TMC7, OPCML, DCDC2, COG6, NAA40, ADAR, JMJD1C, IFI27, SLC4A2, KNG1, TSC22D1, BBS10, PACSIN2, CDC123, TET1, KMT2C, MGMT, ANO2, HACL1, SFXN2, PLXND1, TBC1D1, RBM47, AGBL1, NREP, IQCJ-SCHIP1, DENND2B, BAIAP2, JAK1, HCAR2, SUN2, ACSL1, SYNJ2, LINGO2, THSD4, GRIN2A, PSAPL1, HMGB1, ZPR1, LUZP2, SLC4A10, ST18, AOAH, IFTAP, ZNF507, SOX21, VWCE, EPB41L3, NEK11, ABI2, CSMD1, POLE4, BCL3, FAM114A2, MICU1, CNTNAP2, MYO10, DMRTA1, MCM10, TNPO1, FNDC3B, POLR2A, SAMD13, CLEC3A, QPCT, DDB2, RCL1, PILRA, RAB11A, HSDL2, SENP6, A1CF, CARF, FANCL, PDE8B, TSKS, RAB3IL1, BMP6, CAVIN1, PDE5A, PLXNA2, PREX1, FOXR1, FKBP14, TRIB2, SPECC1L, CTNNA3, WDR49, PKD1L3, IL10, STAG1, APOBEC3G, INTS10, RPS6KA5, TSHR, TULP2, LIN9, NUP210, EEF2, CCDC6, GADL1, TNFRSF21, HGF, CHD4, WDR12, CIMAP2, XYLT1, TRPV2, FNBP1, GALNT18, WFDC8, AMN1, PKNOX2, UNC5CL, C2CD2L, MYH7B, KCTD20, RELN, TENM3, MATR3, TRAPPC6B, DGKI, CALM1, ABCB1, GRM7, GLG1, SLC4A8, INPP1, FOXA1, ANKRD16, PRRC2C, SLC38A1, SLC40A1, HELT, CCL28, TANGO6, STK31, COTL1, CLDN19, CENPV, CPO, TGFBI, POFUT1, EGFR, RNGTT, TMEM116, DNER, FAM241B, MCF2L, CCDC180, ATP5F1A, EFHB, ARHGEF28, ZNHIT6, ASB7, KLHL29, PDE10A, IQGAP1, HIVEP3, DLGAP2, CDC42EP4, CDAN1, TMEM150C, PAX7, SPMAP1, PPP2R2C, CDH13, MICAL3, TPH1, ADAMTS18, AGPAT5, SPICE1, EPHA3, KDM4C, CMPK1, RASGEF1B, ZNF611, ADGRV1, ALKAL1, AP3B1, CNTN5, ZBTB7C, TFEC, DOK6, RPL34, MOGS, PXDNL, DNAJA3, GPR155, WWC1, FTO, LCP2, ARMH1, TRPM3, ZFP36L2, NEUROG3, STK32B, CHST9, INPP4B, GRHL1, FYCO1, DYNC1I1, MOGAT1, LRP1B, NPDC1, SH3GL3, GRIN2B, RARB, UFL1, ADRA1B, RASAL1, CECR2, TMCO5A, CPLX1, ABCA13, LDLRAD4, FOCAD, EFCAB10, SPSB1, CD83, SLC27A2, CMAS, EIF4E3, PDK4, LRRC7, LRMDA, NPAS3, FMO3, PDZD2, IPO7, BAIAP2L1, NUB1, MTRFR, ATP10A, KLHL5, RBMS3, SLC30A8, TMPRSS3, FNDC1, SPOCK3, ACSS1, COL13A1, SFMBT2, ARSK, ZSWIM5, PLEKHA7, SF3A3, FASLG, PADI6, KREMEN1, TPH2, IMPA2, PPP1R21, EPB41L4A, TNFRSF10B, GLT1D1, MAP2, STX8, SLC25A40, VWA5B1, PIGF, ZNF880, TNS3, PDCD2L, PPFIBP1, CFAP100, ITPRID2, DDHD2, WDR72, OR1L4, TAX1BP1, CTNNBL1, LDB2, CDKN1A, CCDC88C, NSG1, ZBTB35, GABPA, SLC44A5, KCNV2, TTC39A, INVS, GNL3, SLC35E4, LURAP1L, NEK4, RIC1, GSTO1, TMEM45A, RNASE9, TTC27, PAMR1, SATB2, SHTN1, POGZ, TMPRSS15, GRB2, NDRG3, CHRM2, EFNA5, CREB3L3, CLSTN2, RASSF8, TYRP1, NLRP11, VMO1, MELTF, CSTPP1, ADAM12, MAN2A1, RNF111, AKAP7, ZNF214, ZSWIM9, SPATA16, NUP160, SUPT3H, GPR139, AGR2, RALBP1, SUSD1, FAM78B, DUSP7, KCNIP1, PTPRN2, SNAI2, NELL2, BLMH, RNF220, AKAIN1, FOXI2, DLG1, TUBGCP2, ITPK1, CUZD1, MACF1, PRKAA1, KIAA0825, TYW1, UNC45B, USP38, ABCD3, WWOX, AJAP1, GRM5, DGLUCY, MSI2, RYR3, TMTC3, TXNDC16, TNIK, REST, KRTAP5-6, TMEM181, PTPRG, ADAMTS14, IMPG1, NCOA7, SOBP, P3H2, BORCS7, SETD1B, MET, SKOR1, UBE3B, WDR46, TMPRSS11E, ST14, MON1A, IGFBP7, PTPRD, BTBD19, TNFSF13B, KCNB2, ASB3, PPM1G, SLC8A1, CMSS1, SRRM1, RAB3C, ZNF569, LMBR1, ZNF675, MEX3B, PRKCE, MLXIPL, DOCK1, FAM193A, SLC9A3, NKAIN2, MALRD1, FAAH, CXCR2, ARHGAP32, OLFM1, ZNF585B, TG, PIEZO1, WDR20, ZNF280D, CEP192, LRRFIP1, HELQ, TNIP2, FARS2, KCNJ15, TSNARE1, TRPC4AP, NR1D2, ZFP82, FLVCR2, DBX1, ABCC4, MTDH, C10orf90, ATP2B4, CORO2B, GRAMD2A, CEACAM6, SERPINI1, SEMA3A, NLRP1, PID1, AK5, TNFRSF11B, USP8, DCC, CFAP210, NAT2, LMO3, MAML1, MRPL38, CALCOCO2, ITGA9, CDC42SE2, UGT2B11, ADAMTSL1, SGMS1, CNGB3, PRELP, BARX2, LIPC, ARHGAP12, ACOT2, EML4, BMP8A, BRWD1, RAD51B, NRXN3, ELAVL4, ACSM3, EPB41L5, CBFA2T3, ATP2B1, SPRR4, SULT2B1, PNKD, GLRA3, ZFYVE28, KANK1, CREB3L2, TBC1D9, AKT3, TACC2, GRK5, TTF2, INPP5D, KBTBD8, MRPS22, CEP290, ATF7IP, SNTN, MBTD1, ADGRB3, POU1F1, ARL15, CYP20A1, SEMA5B, SLC8B1, TTC33, TAFA2, KIF16B, FARSB, FGFR2, ATP8A1, WNT3, FNDC3A, TMEM232, CLIC3, DCDC2C, FCRL1, PCDH15, GDAP1L1, PKP3, FPR1, ZNF536, VAV3, MYT1L, RELA, STX18, ELAPOR1, AKTIP, SLC32A1, CEP295, VEPH1, ELL, TXNL1, SLITRK3, CIDEA, PITPNM2, DNAH6, SV2B, SKI, PEX5L, MEGF11, TRIOBP, DOP1B, USP20, MYO5A, AMPD2, CLVS2, METTL16, BRAP, CFLAR, UNC13C, CHL1, ANK2, SP8, KPRP, LRFN2, MYO9B, PLPPR1, SLC16A6, FAM13A, TSG101, CDR2, VSNL1, KIF6, TTLL5, HOXD3, MKNK2, C1QTNF2, TMEM8B, ACOX3, TPK1, CST5, CYP1B1, NMNAT2, NXN, RANBP9, PDE3A, TPD52, NCOA1, TGFBR3, GRM3, COL19A1, TRIM71, TSHZ3, TMPRSS4, BRD10, GFRA2, ADCY3, AFG2A, SCFD2, AADAC, SNX32, HDAC4, EFR3A, FST, RPH3AL, UBE2W, NTN1, TSC22D2, PUM3, NBEA, ATP8A2, SLC9C1, TANC1, RPGRIP1L, SPRY2, C5orf63, FUT8, ZNF610, SYNE1, ABCB9, JAKMIP2, CHST4, NMBR, SLC44A2, IL1R1, CDKN2C, ADARB2, SHANK1, SLCO2A1, CDH18, ZNF618, GPR37, ARNT2, SLC30A3, CCL8, MEF2A, MAPKAPK5, RNF150, CCDC171, TRPM8, MCC, ADD1, RRP1B, AGMO, RALGAPA2, LEPR, AGFG1, RAB11FIP5, DGKB, ZNF148, C16orf95, PSG4, TMEM26, DOCK10, QPRT, PAX2, EBLN1, ADTRP, OSBPL10, LRRC28, TM2D1, DLX3, SNX13, LPA, STON1-GTF2A1L, TYW1B, ZNF385D, SMAD7, GRID2, CCDC85A, ZFP30, PPP1R14C, LHX2, OR2L2, DYTN, NAPA, EPN2, KSR2, RAPGEF4, MYO18B, AEBP2, MACROD2, NOS3, ELF2, TRABD2B, SYMPK, CWC22, IGSF9, POMGNT2, F2, FMO1, TMEM243, SSH2, A2ML1, ASXL2, ANKRD28, PI4KA, UMODL1, RAPGEF2, KCNN1, ARMH4, ZNF638, SULT1E1, ITGAM, PLEKHA5, AKR1B10, SPAG9, HS6ST3, SBF2, DAP, TOR1AIP1, KCTD10, RANBP17, LOC102724560, UMAD1, WDFY4, ALPK2, RAP2A, MLLT3, KANSL3, CDH2, FAT4, FANK1, RGS6, ZNF700, AGBL4, TAC1, EBF1, N4BP2L2, RPS13, ADGRL2, WNK2, FILIP1, DAB1, PAK5, STARD9, MS4A10, ENSA, GABRG3, PACSIN3, HSPA9, YAP1, COL23A1, OBSL1, C1QTNF6, YBX3, ABTB3, TRAF3IP2, THUMPD2, NEDD4L, ZFP14, MDGA2, BCAS1, APOL4, SFRP1, ENDOD1, GC, PLOD1, TENM4, RAB2A, SYNPR, ZNF639, SERTM1, TAFA5, GABRB3, PICALM, KIAA1328, RAC2, TDRD7, PRKAG2, VRK2, PDE1A, NAA15, MAP3K7, RICTOR, PBX3, VPS52, PTPRM, HECTD4, EMC1, NOAZFP, SMIM23, ZNF382, PRDM10, CBLN2, YTHDC1, TMEM14A, C8orf34, TRARG1, GRM4, GPC5, AKR1E2, SETD7, COX7A2, RASGRP3, BIK, PARP6, FADS1, SEMA5A, LRRC56, FAT1, REEP1, EHBP1, PDZRN4, DNAH2, XKR4, PRR16, SRGAP3, CBFB, EXD3, ELOVL7, BCO2, FOXN3, B9D1, ANKRD30B, GALNT17, PLA2G6, LCA5, OR9A2, ADAM17, MROH1, IFIT2, MED30, HAUS2, GALNT10, IQANK1, NCKAP5, KIAA1217, CHD3, USB1, COLGALT2, CCSER1, MAP3K2, NBEAL1, ALKBH3, OR2AT4, RCAN1, MYO7B, SUPT20H, DOCK9, C16orf96, FSHR, GLRX2, MSL2, NUFIP1, PALS1, CDH10, MPDZ, ZNF239, DYNC2I1, SP1, LIN7A, HSPH1, GAB1, ZSWIM6, ZMAT4, KCNQ5, FOXP2, MME, PSMD4, ZNF793, NPAS2, DNAJC10, ARFGAP2, PIBF1, CCL18, SLIT3, CEP170, HNF4G, FECH, ZNF774, DCT, MCTP1, SLC28A3, PRTFDC1, TUBGCP3
Column: JAH3-15-e046088-s001.xlsx-Data_S8-Unnamed_14

Paper: PMC13477297
